Paper: PMC8790400
Gene lists read by software from the paper's tables and supplementary files (Rummagene). Names were converted to human gene symbols, whatever the organism studied; row order is not kept.

Column: WJH-14-180.nxml--Unnamed_0
Caption: Predominant symptoms and biochemical findings in individual FAODs are given in Table **1**  Characteristic findings in clinically significant Fatty acid oxidation defectsSLC22A5CPT-1ASLC25A20CPT-2ACADVLACADMACADSHADHA
Genes (5): ACADS ACADVL HADHA SLC22A5 SLC25A20
